Source: Rummagene, which extracts columns of genes from supplementary tables. Genes are given as human symbols even where the study used another organism, and not in the table's order.

Genes (31): SOD2, CSF1, SELP, BIRC2, CXCL1, TNF, CCL2, IRF1, BIRC3, VCAM1, LTB, ICAM1, IL1A, FAS, MMP9, CFB, CCL5, NFKB2, IL2, PDGFB, IL6, BCL2A1, CSF2, CXCL2, RELB, CD83, C3, CXCL8, NFKBIA, IL1B, NFKB1
Column: supp_gkw205_nar-00479-v-2016-File011.xls-Table_S1-Gene_Symbol
Caption: SUPPLEMENTARY DATA

Genes (96): LIF, SAT1, RHBDL2, NMI, GFPT2, TMEM132A, TMEM171, B4GALT1, CREB3, MT1X, SEMA4B, BCL2A1, EFHD2, RGS20, GYPC, PLEKHA4, FOSL1, IL32, CFLAR, C1QTNF1, NINJ1, NAV2, RASSF4, FLI1, NRG1, LSR, NT5E, GSAP, GBP3, IFIT3, CXCL10, TRAF1, B3GNT5, NGF, TNFSF10, SERPINB2, CXCL2, APOL3, WTAP, GBP2, ANXA8L1, C3, TNFRSF10B, S100A3, RFTN1, NAF1, C11orf68, HIVEP2, MT2A, MLKL, CD74, RPP38, CHRDL2, MGLL, TNFRSF18, RRAD, APOL1, RARRES1, CXCL8, IL6, NBPF1, IKBKE, TGFBR2, ABR, MSC, PML, G0S2, CCL2, IGFL1, SQOR, EFNB1, MAFF, MMP9, PPIF, ADGRG1, CASP4, IL15RA, SAA2, PLK3, ICOSLG, BMPER, STAT5A, ICAM1, ANTXR2, CDV3, SPHK1, CXCL3, NFKBIB, SERPINE2, NFKB2, PSMB10, SNAI2, PTX3, FAM20C, DRAM1, EDN1
Column: supp_gkw205_nar-00479-v-2016-File011.xls-Table_S2-Gene_Symbol
Caption: SUPPLEMENTARY DATA

Genes (497): SF1, SUV39H1, P2RY2, TNFRSF10B, OTUD7B, DUSP4, BIRC3, IRAK4, PROC, LIPG, YWHAE, TP73, GSK3B, ELF4, SOCS3, CDKN2A, LPAR1, LPAR3, MYADM, NEUROG1, OGA, PSMC3, CLDN7, NDUFA13, IKBKE, NLRP12, TGFB1, HBB, LILRB1, STK11, IL5, CCR1, HRAS, ERN1, CCL21, LPA, ZNF652, EZH2, NAB2, EGF, IL1A, ADORA2B, PAK6, TGM2, ERBB2, ID1, IL27, LGALS3BP, COL17A1, PDCD4, RNF216, EGLN2, NHERF1, TLR1, IL1R2, SCARB1, PIK3R1, PAK1, GNA13, MYD88, PTAFR, IL32, MAP3K8, DDB2, ZC3HAV1, GNA15, ETS1, SERPINA1, PTGER4, MUC1, TLR3, CLTC, TNFRSF1A, MYC, CD40LG, CREBBP, AMH, IL17A, MAP2K3, MTF1, FXYD5, FGF16, HSPB6, RHOA, CD274, OSM, ESR2, FOSL2, TIRAP, IL15, IL1R1, DUOX1, HCK, ITGB3, BMX, C1QBP, IL33R, HOXB9, MAPK3, F2RL1, TNIP3, SUMO1, TLR5, COL18A1, SH3KBP1, IRF9, IL6, IL33, NAMPT, CD44, EZR, DUSP1, RETN, MAPK13, PRKAA1, JUND, NUPR1, TGFBR1, MMP8, THBD, TAL1, BSG, TAB1, JUN, RNASE2, IL31, RPS6KB1, ATF6, TICAM1, PRDM1, USP18, FOSL1, LBP, PYCARD, PSMD10, IL18RAP, SENP5, EIF2S1, CCN5, CDH5, PTGER1, RBM5, SIRT6, TNFRSF25, NFIL3, TANK, PDCD1, FLNA, TNF, IRS1, CARD8, ADAM15, RBM8A, PKNOX1, PTGER2, MAP2K7, MAVS, CDKN2C, SYK, CXCL10, BCL10, AHR, CYP1B1, THBS1, TRAF3IP2, NOS2, HIF1A, STAT1, FAS, CD74, ADRB2, CD14, SENP6, SELPLG, TBK1, CXCL8, KSR2, LILRA4, NR3C1, IL37, PARK7, TGFA, KRT14, IRF3, CXCR4, ELK4, CEBPB, TRIM38, PGR, PIN1, PF4, MCAM, PGF, TMEM9B, RELB, AKT3, TNFSF9, TRAF2, FCER2, F7, HSPB8, PROCR, DGKH, PELI1, MAP3K3, FOXO3, KRAS, DICER1, SENP7, CASP8, AIF1, HOXA9, PTEN, LEPR, DDX5, CHUK, SLC25A5, TPSD1, RICTOR, ADIPOR1, MTOR, P2RY6, HSPA9, IL4, TNFSF10, TLR9, HMOX1, ADORA2A, HDAC1, TP63, CASP1, SMPD2, ENTPD1, NCOR2, HSF1, LPAR2, SBDS, ETV5, STK17A, ITGB1, IRAK2, IRF7, HDAC3, PLG, JUNB, FOS, FASN, DCLK1, IL1B, E2F5, PRKCE, PSMB1, AP2M1, KMT2D, GMFG, NFKBIA, RIGI, CYSLTR2, PLAT, CAMP, WWOX, OSMR, CDKN1A, C5, ZNF217, PPP2R2A, MAP3K14, FOSB, TNFRSF18, UXT, PRKCD, IL21, MAP3K7, TRIM28, MAP3K11, TLR7, CD300C, TLR6, NOTCH3, RAF1, PRTN3, CLU, ATM, DDIT3, NAA30, ADAM17, SAA1, ADIPOQ, CDH2, TREM1, ANXA2, IFNG, S100A10, DEK, CEBPD, IGF1, SLC5A8, SPHK1, LILRA2, SCD, BTK, HMGB1, FLII, PLAAT4, PTH, MAP3K10, CD40, AFAP1L2, GBA1, POSTN, OLR1, NR1H2, VCP, MAPK9, S100A6, PHB1, VEGFA, PPP2R5B, CLEC7A, ROR1, EP300, PIP5K1A, TAGLN, MAD2L2, IFNL1, MRTFA, IL17F, PTPRR, CREB3, ACKR1, GLI2, TRAF6, S100A9, CIP2A, NR4A1, EGFR, WWC1, IL13, HSPB3, CD300LF, TAC1, DNAJA3, LPL, KCNMA1, LGALS3, MAP2K6, KDM3A, STK40, PRKCQ, EIF2AK2, ATG7, CCL2, MAPKAPK2, BCL3, LRP1, FPR2, MAPK8, ESR1, PIK3CD, CTNNB1, TRAF7, IKBKB, IRF1, PELI2, FANCC, IRF2, IFNB1, CD24, SRC, CBX3, RGCC, TGFBR2, TRAF3, BRD2, XBP1, AXL, APP, SMAD6, FCER1G, RELA, ITGAX, FFAR4, SENP1, ALB, TNFRSF12A, NFKB2, RTKN, CD163, IL10, TLR2, ELANE, CEBPA, EPAS1, IDO1, IL25, ITGAM, PLAA, GNA14, TNFSF14, JAK3, FCER1A, CASP8AP2, WNT5A, RNASE1, NFKB1, FASLG, BIRC2, HSPD1, NOD2, LILRB4, PPARG, SLC52A1, TSC22D1, XIAP, CSF2, EGR1, HSPG2, S100A7, IFNA2, WT1, S100A8, CASP10, CDK9, ERP29, IL17D, SP1, TRPM2, IL13RA2, TP53, BGN, PLA2G2A, PLAU, PTGS1, MAP2K4, CXCL12, REL, SMARCA4, CBL, GATA6, CRP, SERPINF1, HTR2B, FABP5, PTGS2, TERT, SFN, OSCAR, P2RX7, PLA2G4A, DDX17, BPI, BMP7, CCL5, CCNT1, NCAM1, CABIN1, KAT5, TLR4, MMP9, CD47, MAPK1, IL18, NOD1, IKBKG, ANG, FAT1, PRKCA, CKS1B, PBX2, BST2, UBE3A, JAG2, MAP2K1, F3, F2, IL1RN, CC2D1A, GSK3A, FOXL2, TSLP, AR, SOCS1, FOXO1, TNFAIP3, SMAD1, STAT3, NKRF, CD46, ZNF350, HSPB2, TNFSF15, CHD4, TNFSF12, SCUBE3, IL36B, L1CAM, FCGR2A
Column: supp_gkw205_nar-00479-v-2016-File011.xls-Table_S5-2000-2014_Ingenuity_Systems_Inc_All_rights_reserved
Caption: SUPPLEMENTARY DATA

Genes (298): FOS, LDB2, TNF, MLKL, CD83, TNFRSF19, TRADD, BNIP2, TAB1, TNFSF13, RIPK2, MAP3K14, S100A12, MAGEB18, SENP6, MAP3K1, TLR1, PSMG2, VMP1, LTB, TNFRSF10C, HGFAC, CD70, CD40, TRAF3, FASTKD5, CAD, MAPK1, MAP3K5, IKBKG, AKT1S1, NFKBIA, NFKBIE, ELP1, SUPT4H1, APAF1, LTBR, USP11, ATF2, TNFRSF9, CASP6, C17orf67, PAK2, AMIGO2, MAP3K7, RB1, LRRC4, MAPK3, USB1, MAPK13, IRF1, TNFRSF14, TNFSF4, DNAAF5, ZNF226, PRMT1, RHOA, HMOX1, GNL2, RNF141, HSPB1, ZNF440, TRIM6, MAP2K4, PKMYT1, NUP98, TLR2, CFLAR, ZC3H13, P2RX3, PIM3, TRAF6, PALB2, TNFRSF17, CASP8, TMEM14C, MAP2K1, TNFRSF1A, EDA2R, FAS, FAF1, TIMP1, CDADC1, ZNF225, RELA, PSIP1, LMNA, RELB, CASP9, AP4B1, LCA5, UBE2I, TNFAIP3, SH3GLB2, TBK1, REL, SMPD1, GRB7, SSMEM1, FBL, CDC42EP1, NUP62, PKN3, FBXO41, USPL1, ZC3H18, PTPRS, PCGF1, MYO1E, TNFRSF1B, CASP2, SPTAN1, LMNB2, JUN, ANO3, MAP2K3, TJP2, CYCS, FAM209A, SETBP1, PDCD11, PLPP3, RTRAF, MAPK12, SNW1, TMEM101, UHMK1, TNFRSF10A, NAA10, IKBKB, DDA1, EGFR, LUC7L3, BCL2, RNF112, TNFRSF11A, C4orf33, CASP1, EGR1, MAPK11, RUVBL2, AAMDC, FASTKD1, NFKB2, MICU1, CASP10, TANK, DIABLO, TRAF2, CASP3, MAP3K3, CAPN6, RIPK1, PDLIM1, TNFRSF4, RNF11, SRCAP, IRAK2, TYRO3, ARHGAP28, UTP3, UTP4, ZDHHC3, TNFSF14, TNFSF10, RTF1, ST3GAL1, FASLG, RELT, PDCD5, BCL3, FADD, TCP1, MRM3, RUSC2, DUSP1, JKAMP, SUMO1, HRK, PARP1, DFFA, MAP3K2, INF2, BID, MTFR2, CRADD, ZFP64, RAF1, CPNE4, BAG4, PLXDC1, TNFRSF10B, IGBP1, LGR6, TNFRSF8, AKT1, CD27, HMGA1, RUNX2, RNF34, TNFSF8, MYD88, USP21, GPR156, TNFRSF10D, TNFSF12, ATF1, TLR4, BEX3, BIRC2, TNFRSF13C, GTPBP4, TNFSF15, BAX, IKBKE, CASP7, BTK, HIGD2A, CALM3, RAB31, PAK1, AMOTL1, PPP2R5E, PPP1R16B, PPP1CB, TICAM1, UBE2N, B3GNT9, CHUK, TNFRSF12A, TRAF1, ATF7, AGFG1, TNFRSF25, IRAK1, ZNF775, MAPK14, ELK1, DMAP1, PPP4R3A, ANAPC7, MADD, TLR3, LRCH3, TNFSF9, TLR6, MAP3K8, NR1H4, LMNB1, MAP4K5, BIRC3, ARHGDIB, STAT1, PRKDC, TNFRSF18, TNFRSF21, NFKB1, ZNF385A, CUL2, TNFRSF13B, NOD1, STK40, TNFSF13B, ZNF536, DUS4L, MALT1, CAPN9, CSRNP1, TNFSF18, CDC25C, TNFRSF11B, XIAP, CCNP, PPP4C, ZNF681, ZNF501, PPP4R4, TRIML1, NCR3, MAPK8, ZNF462, ZNF540, PGLYRP1, GNL3L, CARD11, NGFR, FAM135B, USP43, TNFRSF6B, SYT6, MAPK7, TNFSF11, TLR9, RIPK4, DVL3, LTA, CD40LG, HPF1
Column: supp_gkw205_nar-00479-v-2016-File011.xls-Table_S6-AGFG1
Caption: SUPPLEMENTARY DATA

Paper: PMC4856999
